Paper: PMC11045774
Gene lists read by software from the paper's tables and supplementary files (Rummagene). Names were converted to human gene symbols, whatever the organism studied; row order is not kept.

Column: 41598_2024_60395_MOESM1_ESM.docx-0-GENE_NAME
Genes (16): BAX HDAC2 HDAC4 HNMT HDAC3 HDAC5 BID HDAC11 GAPDH DNMT1 HDAC6 BCL2 HDAC1 HDAC10 HDAC7 HDAC9
